Paper: PMC5471044
Source: Rummagene, which extracts columns of genes from supplementary tables. Genes are given as human symbols even where the study used another organism, and not in the table's order.

Column: oncotarget-08-35176-s002.xlsx-283_captured_genes-gene
Caption: were collected by systematic database (GeneReviews(®), OMIM, and RetNet), literature searches, and expert reviews (**Supplementary File 1**)
Genes (281): BMP4, ROM1, ATXN7, KRT12, FOXE3, RAB3GAP2, FAM161A, CRYGD, TYRP1, BFSP1, PEX7, KCNJ13, MAF, DMPK, CHST6, DTNBP1, NPHP4, SLC24A1, RIMS1, SPATA7, GRM6, SAG, GDF6, HPS6, CRYBB2, ARL6, KLHL7, TIMM8A, CC2D2A, RPE65, GJA8, CNNM4, EPHA2, RLBP1, GUCA1B, AIPL1, LOXL1, COL18A1, CACNA2D4, DMD, RPGRIP1, SNAI2, BCOR, NRL, FZD4, COL9A1, PDE6C, CRYBA1, PEX2, GUCA1A, TUBB3, AP3B1, INVS, HPS4, RD3, HFE, CRYBB1, PHOX2A, BBS12, TINF2, TRIM32, CRB1, FSCN2, KCNV2, RGR, BBS5, SHH, EYS, PABPN1, RAX2, MKS1, WFS1, GJA3, CERKL, UBIAD1, MAK, SEMA4A, CLRN1, ALMS1, MTTP, RDH5, GP1BA, KIF21A, TFAP2A, MCOLN1, DRD5, RYR1, TGFBI, ADGRV1, SIL1, ADAMTS10, STRA6, RP9, BFSP2, TOPORS, CLN3, TIMP3, CNGA1, MAPT, NHS, TYR, FKTN, MITF, GNAT1, LARGE1, RAX, PDZD7, OPN1LW, NMNAT1, SDCCAG8, FBLN5, PAX3, SLC16A12, TCOF1, RS1, PROM1, CABP4, FBN1, NOD2, RBP4, OTX2, TMEM67, SOX10, BBS9, KRT3, COL2A1, IDUA, CHM, TULP1, EFEMP1, CRX, VSX1, PCARE, PANK2, PRPF3, KIF7, PEX1, PRCD, PLG, WHRN, PDE6B, TTC8, PRPH2, POMGNT1, FLVCR1, GJB2, ADAMTSL4, GRK1, CA4, PIKFYVE, IMPG2, CDH3, SIX6, FRMD7, MTM1, NDP, NR2E3, RGS9, LRP5, PITX2, WDPCP, RP1, ZNF469, BBS10, PHYH, PRPF8, RPGRIP1L, C1QTNF5, UNC119, OPA3, RDH12, CNBP, SGCA, NYX, CNGB3, CRYBA4, MKKS, HESX1, CDH23, TMEM216, USH1C, INPP5E, HMCN1, FRAS1, POMT1, CEP290, HCCS, PRPF6, TEAD1, CRYBB3, RGS9BP, LCA5, PAX2, USH1G, RP2, BLOC1S3, OFD1, HPS1, SLC26A4, BBS2, SLC45A2, GNAT2, RPGR, ATXN10, SYNE1, CDHR1, CACNA1F, PDE6A, DHDDS, TSPAN12, CTDP1, PRPF31, LMNA, BEST1, ADAMTS17, JAG1, DCN, RHO, COL11A1, IMPDH1, GUCY2D, ARL13B, OCA2, TPM2, HPS3, TTPA, TRPM1, SNRNP200, BBS4, BBS7, PCDH15, ABCA4, ELOVL4, AHI1, GJA1, RP1L1, VSX2, CNGA3, CNGB1, ABCC6, OAT, GPR143, PITPNM3, IQCB1, APTX, ACTA1, LRAT, IDH3B, TMEM126A, VCAN, NPHP3, FOXC1, KERA, OPA1, CHMP4B, PDE6H, BBS1, MYO7A, HPS5, HSF4, PGK1, FREM2, MERTK, FOXL2, RBP3, PDE6G, PAX6, ZNF513, TREX1, SOX2, TTR, CYP4V2, NPHP1, USH2A, FKRP, OPN1SW, CHN1, PITX3, TCTN2, POMT2, CRYGC

Column: oncotarget-08-35176-s002.xlsx-164_retinal_genes-retinal_genes
Caption: were collected by systematic database (GeneReviews(®), OMIM, and RetNet), literature searches, and expert reviews (**Supplementary File 1**)
Genes (164): MTTP, BBS9, TOPORS, IDH3B, BBS5, RBP3, RBP4, CNGA3, NDP, VCAN, CNNM4, CNGB3, ELOVL4, RDH5, NYX, ADGRV1, ZNF513, CABP4, OPN1SW, BBS2, PDE6C, CACNA2D4, CDH3, INPP5E, CDHR1, EFEMP1, LRP5, GNAT2, PAX2, COL2A1, SDCCAG8, USH2A, RPGRIP1, UNC119, MKS1, OPA3, CRX, RD3, RIMS1, RAX2, IMPG2, ROM1, FZD4, CEP290, PRPF31, RP1, RDH12, RGS9BP, PEX7, TIMP3, KCNJ13, RS1, ALMS1, RPE65, TMEM126A, HMCN1, BBS7, TIMM8A, CYP4V2, PHYH, PRCD, NRL, TTPA, BBS4, FSCN2, KLHL7, TRPM1, RP1L1, ABCA4, PROM1, PDZD7, RHO, PRPH2, KCNV2, CACNA1F, C1QTNF5, CC2D2A, CA4, TULP1, NR2E3, COL11A1, WFS1, INVS, TREX1, PANK2, BBS1, MAK, CNGB1, GUCA1A, PDE6H, TSPAN12, PRPF3, SPATA7, USH1G, GNAT1, FAM161A, WHRN, LRAT, GRM6, RPGR, CERKL, RP9, ATXN7, CRB1, IQCB1, BEST1, RLBP1, TTC8, MKKS, DHDDS, FLVCR1, PITPNM3, ABCC6, OTX2, IMPDH1, CNGA1, OPN1LW, OAT, USH1C, NMNAT1, PDE6G, GUCY2D, SLC24A1, CLRN1, CHM, OPA1, PGK1, PEX1, GRK1, RGR, WDPCP, ARL6, PCARE, SNRNP200, NPHP4, OFD1, PRPF6, RPGRIP1L, TEAD1, BBS12, MERTK, AIPL1, JAG1, MYO7A, NPHP1, BBS10, RP2, DMD, AHI1, EYS, LCA5, PDE6B, SAG, SEMA4A, COL9A1, NPHP3, PCDH15, CLN3, PRPF8, CDH23, TRIM32, RGS9, PDE6A, GUCA1B
